Paper: PMC12284369
Source: Rummagene, which extracts columns of genes from supplementary tables. Genes are given as human symbols even where the study used another organism, and not in the table's order.

Column: Table2.xlsx-Sheet1-Supplementary_Table_2_Genes_of_Hypoxia
Genes (199): ACKR3, ADM, ADORA2B, AK4, AKAP12, ALDOA, ALDOB, ALDOC, AMPD3, ANGPTL4, ANKZF1, ANXA2, ATF3, ATP7A, B3GALT6, B4GALNT2, BCAN, BCL2, BGN, BHLHE40, BNIP3L, BRS3, BTG1, CA12, CASP6, CAV1, CAVIN1, CAVIN3, CCN1, CCN2, CCN5, CCNG2, CDKN1A, CDKN1B, CDKN1C, CHST2, CHST3, CITED2, COL5A1, CP, CSRP2, CXCR4, DCN, DDIT3, DDIT4, DPYSL4, DTNA, DUSP1, EDN2, EFNA1, EFNA3, EGFR, ENO1, ENO2, ENO3, ERO1A, ERRFI1, ETS1, EXT1, F3, FAM162A, FBP1, FOS, FOSL2, FOXO3, GAA, GALK1, GAPDH, GAPDHS, GBE1, GCK, GCNT2, GLRX, GPC1, GPC3, GPC4, GPI, GRHPR, GYS1, HACL2, HAS1, HDLBP, HEXA, HK1, HK2, HMOX1, HOXB9, HS3ST1, HSPA5, IDS, IER3, IGFBP1, IGFBP3, IL6, INHA, IRS2, ISG20, JMJD6, JUN, KDELR3, KDM3A, KIF5A, KLF6, KLF7, KLHL24, LALBA, LARGE1, LDHA, LDHC, LOX, LXN, MAFF, MAP3K1, MIF, MT1E, MT2A, MXI1, MYH9, NAGK, NCAN, NDRG1, NDST1, NDST2, NEDD4L, NFIL3, NOCT, NR3C1, P4HA1, P4HA2, PAM, PCK1, PDGFB, PDK1, PDK3, PFKFB3, PFKL, PFKP, PGAM2, PGF, PGK1, PGM1, PGM2, PHKG1, PIM1, PKLR, PKP1, PLAC8, PLAUR, PLIN2, PNRC1, PPARGC1A, PPFIA4, PPP1R15A, PPP1R3C, PRDX5, PRKCA, PYGM, RBPJ, RORA, RRAGD, S100A4, SAP30, SCARB1, SDC2, SDC3, SDC4, SELENBP1, SERPINE1, SIAH2, SLC25A1, SLC2A1, SLC2A3, SLC2A5, SLC37A4, SLC6A6, SRPX, STBD1, STC1, STC2, SULT2B1, TES, TGFB3, TGFBI, TGM2, TIPARP, TKTL1, TMEM45A, TNFAIP3, TPBG, TPD52, TPI1, TPST2, UGP2, VEGFA, VHL, VLDLR, WSB1, XPNPEP1, ZFP36

Column: Table3.xlsx-Sheet1-Supplementary_Table_3_Genes_of_Glycolysis
Genes (200): ABCB6, ADORA2B, AGL, AGRN, AK3, AK4, AKR1A1, ALDH7A1, ALDH9A1, ALDOA, ALDOB, ALG1, ANG, ANGPTL4, ANKZF1, ARPP19, ARTN, AURKA, B3GALT6, B3GAT1, B3GAT3, B3GNT3, B4GALT1, B4GALT2, B4GALT4, B4GALT7, BIK, BPNT1, CACNA1H, CAPN5, CASP6, CD44, CDK1, CENPA, CHPF, CHPF2, CHST1, CHST12, CHST2, CHST4, CHST6, CITED2, CLDN3, CLDN9, CLN6, COG2, COL5A1, COPB2, CTH, CXCR4, CYB5A, DCN, DDIT4, DEPDC1, DLD, DPYSL4, DSC2, ECD, EFNA3, EGFR, EGLN3, ELF3, ENO1, ENO2, ERO1A, EXT1, EXT2, FAM162A, FBP2, FKBP4, FUT8, G6PD, GAL3ST1, GALE, GALK1, GALK2, GAPDHS, GCLC, GFPT1, GFUS, GLCE, GLRX, GMPPA, GMPPB, GNE, GNPDA1, GOT1, GOT2, GPC1, GPC3, GPC4, GPR87, GUSB, GYS1, GYS2, HAX1, HDLBP, HK2, HMMR, HOMER1, HS2ST1, HS6ST2, HSPA5, IDH1, IDUA, IER3, IGFBP3, IL13RA1, IRS2, ISG20, KDELR3, KIF20A, KIF2A, LCT, LDHA, LDHC, LHPP, LHX9, MDH1, MDH2, ME1, ME2, MED24, MERTK, MET, MIF, MIOX, MPI, MXI1, NANP, NASP, NDST3, NDUFV3, NOL3, NSDHL, NT5E, P4HA1, P4HA2, PAM, PAXIP1, PC, PDK3, PFKFB1, PFKP, PGAM1, PGAM2, PGK1, PGLS, PGM2, PHKA2, PKM, PKP2, PLOD1, PLOD2, PMM2, POLR3K, PPFIA4, PPIA, PPP2CB, PRPS1, PSMC4, PYGB, PYGL, QSOX1, RARS1, RBCK1, RPE, RRAGD, SAP30, SDC1, SDC2, SDC3, SDHC, SLC16A3, SLC25A10, SLC25A13, SLC35A3, SLC37A4, SOD1, SOX9, SPAG4, SRD5A3, STC1, STC2, STMN1, TALDO1, TFF3, TGFA, TGFBI, TKTL1, TPBG, TPI1, TPST1, TXN, UGP2, VCAN, VEGFA, VLDLR, XYLT2, ZNF292

Column: Table11.xlsx-RF-Supplementary_Table_11_Random_Forest_feature_importance_scores
Genes (20): ADRB2, ALDH3A2, C19orf33, CSTA, DDR1, DENND2C, EGFR, FBXW7, GAMT, IL20RB, KRT5, PERP, PKM, PKP1, PPP1R16A, SNAI2, TINCR, TMSB10, TOB1, TRIM29

Column: Table4.xlsx-Sheet1-Supplementary_Table_4_Genes_of_Lactylation
Genes (314): ACAT2, ACIN1, ADAR, ADNP, AHNAK, ALB, ALDH1A1, ALDOA, ALDOB, ALYREF, ARGLU1, ARID1A, ARID3A, ARID3B, ARPP19, BCLAF1, BOLA2, BRD4, BTF3, BZW1, BZW2, C19orf53, CACYBP, CALD1, CALM1, CALML5, CALR, CBR1, CBX3, CBX5, CCNA2, CCT5, CD2BP2, CDC5L, CDV3, CDYL, CEBPZ, CFDP1, CHD4, CHERP, CNN2, CNN3, COPS4, CRABP2, CSRP1, CSRP2, CWC15, DDX17, DDX18, DDX21, DDX39A, DDX39B, DDX3X, DDX41, DDX42, DDX46, DDX5, DECR1, DFFA, DHRS7, DHX16, DHX9, EAF1, ECHDC1, EDF1, EEF1A1, EEF1G, EEF2, EHMT2, EIF3D, EIF3J, EIF4G1, EIF4G2, EIF4H, EMG1, ENO1, ENSA, FABP5, FAM50A, FKBP3, FLYWCH2, FUBP1, G6PD, GAPDH, GATAD2A, GATAD2B, GFAP, GIGYF2, GTF2F1, GTF2I, H1-2, H1-3, H1-5, H2AJ, H2AX, H2AZ1, H2AZ2, H2BC12, H2BC13, H2BC14, H2BC15, H2BC17, H2BC18, H2BC21, H2BC26, H2BC3, H2BC5, H2BC9, H3-3A, H3C1, H3C15, H4C1, HCFC1, HDAC1, HDAC2, HDGF, HDGFL2, HEXIM1, HLTF, HMGA1, HMGB1, HMGN1, HMGN2, HMGN3, HMGN4, HNRNPA1, HNRNPC, HNRNPD, HNRNPF, HNRNPH1, HNRNPK, HNRNPL, HNRNPM, HNRNPU, HSDL2, HSPE1, IARS2, IFI16, IK, IKZF1, ILF2, ILF3, IRF2BP2, JMJD1C, JPT1, JPT2, KHDRBS1, KHSRP, KIF2C, KRT1, KRT10, LAP3, LCP1, LDHB, LEMD3, LGALS1, LRPPRC, LSP1, MAGOH, MAGOHB, MAP2K4, MAPRE1, MBD2, MBP, MDC1, MKI67, MNDA, MPHOSPH6, MSN, MTA1, MTA2, MYH13, NCDN, NEFL, NHLRC2, NOC3L, NOLC1, NONO, NOP2, NPM1, NSUN2, NUCKS1, NUCLEOLIN, NUDT21, NUDT5, NUP133, NUP50, PABPC1, PABPN1, PAK2, PARP1, PCBP1, PCBP2, PCMT1, PCNP, PDAP1, PDLIM1, PES1, PFKM, PFKP, PFN1, PGK1, PHC3, PHF6, PKM, POLDIP3, PPIA, PPIL4, PPM1G, PPP1CB, PPP1CC, PPP1R2B, PRAM1, PRCC, PRDX1, PRKDC, PRPF6, PSMA7, PSMC1, PSME3IP1, PTBP1, PTMA, RACGAP1, RALYL, RAN, RANBP2, RB1, RBM10, RBM14, RBM17, RBM25, RBM39, RBMX, RCC2, RECQL, RFC1, RFC4, RIMS1, RPA1, RPL13, RPL14, RPL22, RPL24, RPL29, RPL5, RPS11, RPS23, RPS27A, RRP1B, RSL1D1, S100A11, S100A4, S100A6, SAFB, SARNP, SATB1, SET, SF3A1, SF3B1, SFPQ, SH3GL1, SMARCA5, SMARCC1, SMARCC2, SMC3, SNRPA1, SOD1, SPR, SRP14, SRRM1, SRRM2, SSB, STMN1, SUB1, SUMO2, TCOF1, TERF2, THOC2, THRAP3, THUMPD1, TKT, TMA7, TMPO, TMSB4X, TOP2B, TP53, TPM4, TPR, TRIM28, TRIR, TSSC4, U2AF2, U2SURP, UBE2E1, UBE2M, UPF1, VARS1, VIM, WAS, WBP11, WDR33, WIZ, XPO5, XRCC4, YLPM1, ZC3H18, ZC3H4, ZMYM3, ZNF207, ZNF280C, ZNF706, ZNFX1, ZRANB2, ZYX

Column: Table12.xlsx-Sheet1-Supplementary_Table_12_SVM_model_weights
Genes (18): ALDH2, ATP1B3, AVPI1, CA12, CA2, EGFR, GAMT, IL1RN, IRX2, MIB2, MPZL2, PACSIN3, PHLDA2, PKM, RAB4A, SNAI2, TUBA1C, TUBB4B
